Paper: PMC9297641 (part 72 of 92)
Source: Rummagene, which extracts columns of genes from supplementary tables. Genes are given as human symbols even where the study used another organism, and not in the table's order.

Column: 12920_2022_1306_MOESM3_ESM.xlsx-GO_gene_sets_used_in_the_GSEA-Unnamed_222
Caption: Additional file 3. GO and KEGG gene sets used in the GSEA
Genes (527): MRPS17, GTPBP3, IKBKG, SCNN1D, WAC, SHROOM4, CHPF, NRAS, USP28, WDR1, PRSS3, DERL1, C1QA, TEK, NCAPG2, LMAN1, ATR, ESR2, LPIN3, SPATA7, TGFBR2, LPIN1, QRSL1, NDUFS1, NPC1, LCN2, NKX2-6, GPR153, ZNF81, BMX, FBN1, RASGRP1, ACTA2, WIPI1, SLC12A6, NFKB2, SNAP29, REEP4, SH3PXD2B, SYK, PHKG2, NCF4, PSMB9, LOC102724197, CUL1, KIF14, PHOX2B, DGCR6, PEX12, DHX33, ASB3, TNFRSF1A, EVI5, SLC18A1, SCN5A, GSC, CXCL16, STAT4, SPPL2B, LZTR1, DNAH5, SRCAP, MYC, HNF4A, REEP6, FANCA, PSMD3, PRKACG, MAML1, P2RX4, KLRC4, TRAF6, PGM1, PSMB6, SCN4B, MYL2, PENK, RGS2, ABCA1, VPS33A, SERPINA1, PSMB7, FANCF, LSS, MAP3K9, MAP3K12, LEPROT, CC2D1A, IFITM5, COXFA4, MDK, CAPZA2, CCL19, PRKAR1B, SLC12A5, RTN4R, TNIP3, TRMT1, PIGY, FIGN, TRRAP, PIGA, PTPRE, PPP1R9B, PKD2, FBXW5, MYH3, HSD17B12, DMPK, STX1A, PDPK1, CDKN1C, BRCA1, SMARCB1, RIMS2, FBXW7, ARRB1, PLXND1, PSMC2, SH3GL3, NFKBIA, PPP1R9A, GTF2E2, SLC12A9, MTDH, METTL4, ZBTB7B, HESX1, DVL3, PINK1, ADK, TNFRSF1B, PER2, PLVAP, BGN, RNASEH2A, GABRG2, RPL35A, EZH2, TPM1, COQ3, RIPK4, RFC2, TNF, HEXA, RPL22, MAP2, IL26, PDGFRA, TPM3, CASP3, INPPL1, SPHK1, TNP1, MUC5B, EPDR1, TMEM126B, COQ9, BBS1, PFKFB2, UCN, EXT2, STXBP1, SLC39A10, MYOCD, PRKCG, NCAM1, CCNK, IARS2, CUL4B, CEACAM1, AKT1, TIE1, TF, PIK3R5, ZSWIM6, CROT, PIK3CD, SLC5A6, CRADD, CDKL3, NEK1, CACNB3, RANGAP1, STC1, NPPC, KIAA1210, ADAM17, KCNE1, CD320, TLR3, FBXL15, ACAT2, CLN3, RNF4, DDX6, NEDD4, BACH1, PLAGL1, CXCL12, OGG1, ARG1, MAP3K5, PTPN11, PCK2, CAV1, TRIP12, CBS, ADRA2B, RPS20, MAPK1, AGXT, KCNMA1, CD44, MTMR6, RAP1B, AP2M1, PRPH, MCOLN1, TNFAIP3, FARS2, SLIT2, PSMD2, NXN, FANCE, HBB, SORL1, ACBD5, CHD7, CDKN2C, MDH1, AGPAT2, CDK10, CAMK1, ZCRB1, PROC, IFT140, PLAA, ACTG1, ANKRD49, PERP, ARHGAP18, PPP1R10, SPI1, TMTC3, RSPRY1, COL11A1, KIAA0753, CABP4, TRIM39, PITX1, UFC1, RPL28, CLDN19, METTL3, WDR35, RIPK1, LRP1, BIN3, MEIS1, NMD3, DOCK7, DUSP16, PICK1, TCF4, PHEX, MED12, MRPL36, FGFR3, MRPS28, TREM2, MARS2, PF4, PSMB4, OFD1, CNOT2, SEMA4A, FLI1, DOK2, ERRFI1, HS6ST1, YTHDF2, PIN1, ZAP70, DYSF, ITGA3, RECK, MERTK, CALR, KCNK10, TNKS2, GEMIN4, NDP, AACS, KIF13A, PPIL1, TACSTD2, USP34, TIMP1, DDC, OPRM1, NEUROD2, ELL3, OSGEPL1, PNPT1, OR1A1, RIPK2, POR, MAK, FBXO7, ATP6V0A1, ACTN4, RRAGD, GPR143, RERE, CDC7, ACTL6B, SLC15A2, TBX6, STIM1, BGLAP, DGUOK, FZD9, SDC2, GYG1, RPGR, PIK3CB, HDDC2, PODXL, TGFB3, GPR35, DPH5, PPM1G, SPINK9, WWOX, FOS, STAT1, EXT1, NTSR1, CAND1, TSC1, HERC1, RP2, SPAST, BNC1, PIP5K1A, RYR1, YIPF2, ELOVL6, USP30, ATP2A1, DZIP1L, TBCE, P2RY11, CLPP, PIK3R1, HAO1, SREBF1, FBLN5, DHX30, SHH, POLR1D, POU4F1, NDUFV1, HOXA2, SRP68, WNT10B, ADCY6, BANK1, SPTA1, EBP, SULT1A1, RGL3, HDAC4, CNOT6, BAD, SOCS3, SETBP1, OR2B3, TATDN2, PTK2, OSM, NHERF1, MMP2, PSMB1, XYLT2, BAZ1B, TNFRSF17, SPARC, OTX2, KIT, KCNN3, HBA1, RETN, SYNJ1, HSD17B3, PARP16, GNAS, USP8, RREB1, NDUFB11, MAX, CDT1, RPL27, CRLF1, C5, EP300, RUFY1, ENTPD7, LAMB2, SERPINB5, CCNB1, HLA-DRB1, PLOD3, PROK2, VAMP2, RPS6KB2, LATS1, CCL21, BECN1, MYO1E, TFRC, HP1BP3, XBP1, EIF2AK3, P2RY12, AP3B1, UBAP2, SDHA, RPS7, TARBP2, KSR1, BCL2, PRKDC, CAV3, STK3, IRS4, GPC4, ATP2A2, TSPAN6, SSH3, CEP57, NME1, TMCO1, NLGN1, CALM1, NF1, CHRNG, MFN2, BLZF1, MTMR9, MTAP, ALG13, POU3F2, CCBE1, NUP54, BANF1, RGS4, CD4, KCNG1, HAP1, PRNP, BRPF1, EPHA4, TREX1, UBE2V2, PNKP, ENC1, AXL, P2RY1, C19orf12, LRP8, PPP1R3B, CRLF2, CLDN1, PIGW, BRD2, GPR161, MNDA, HPGD, SOX10, GNPAT, CDK5R1, PHF1, ORMDL3, RPL26, PRC1, WT1, CDH1, SPTBN4, MKS1, COL11A2, UNC119, JMJD1C, CHST10, CHST3, DCXR, NR2F2, FZD5, AURKAIP1, CLIC2, NPR2, RDH12, TRIM8, MAPK3, PLRG1, SOCS2, GPC1, CLIP1, TRIP4, ZFP36L1, PRKCZ, DACT1, PEX19, AMOTL2, CASP2, KISS1R, SPAG4, IKBKE, SMAD4, NPHP1, RGN, MAP2K1, SLC7A7, CBL, HSD17B6, TSPO

Column: 12920_2022_1306_MOESM3_ESM.xlsx-GO_gene_sets_used_in_the_GSEA-Unnamed_223
Caption: Additional file 3. GO and KEGG gene sets used in the GSEA
Genes (508): COG7, TSSK6, HPS3, PNKP, ZNF304, CYCS, MAP4, PSMB8, WASL, ARID1B, DST, CHRNG, VPS35, CD74, CTNNAL1, TRPM2, SET, TCF4, GFPT1, TGFBR2, PIGV, IQSEC2, MYL5, CAPZB, CLCN4, PRKDC, MRPL48, TNFSF13, SUCLA2, MMP2, SRP72, GFM2, PARN, FANCL, TYRO3, ZDHHC2, MAPKAPK5, PDGFB, TGFB1, JPH3, RIT1, THBS1, CASQ1, RAB1B, BCAR3, PIK3CG, PSMC3, SREBF1, ROCK1, PRC1, ZFP36, FH, G6PC2, SLC16A2, UCHL1, PHF23, ARHGAP25, SHROOM4, SMARCB1, OR56B1, VPS11, TNFRSF4, KIFC2, SLC39A14, PIGC, NT5E, COL4A3, EIF2AK4, RPL30, ABCD1, ALDH1A2, HYAL3, MTX2, DGUOK, P2RX4, NTRK1, OPRD1, LRTM2, HEG1, FANCE, AURKB, XRCC3, BTK, ARHGAP10, PLAA, MYD88, PPAT, CD3E, MMAB, SLC12A5, PKNOX1, STXBP1, PIP5K1C, SREBF2, ATAD3A, ELL3, SEMA3E, DPAGT1, ATP2B4, TTC19, HDAC4, UGDH, PEX26, MTMR4, ALDOB, ADAMTS13, RYR2, MRPL1, SYT5, RALB, CSNK2A1, ZMYND10, FOXJ1, SCN7A, TSPO, ATP2A2, PSMB7, RRM2B, SPTBN2, NME1, LEPR, NPR1, RNF31, SATB2, TSLP, SMAD4, STX11, CPT2, FANCB, CUL7, HIRA, MPDU1, RFC1, HUWE1, PRPF3, RAB8A, SIAH1, MAPK11, RRAS, IFT140, PPEF1, SMARCC2, BGN, RASA1, CCDC28B, PRKCD, GTPBP3, STAR, SYTL4, JMJD1C, PIK3CD, BLK, SPTA1, EBP, NGFR, MYO9A, POLR2A, ZNF462, UBE2V2, OFD1, ZC3H12A, LRP5, PELI1, TTC3, SMPD1, SETDB2, PICK1, CCL2, BBS2, MEN1, MAP3K7, BAZ1B, KREMEN2, PIGQ, SLC26A2, FRG1, PUS3, NAPB, KIAA0586, PLXND1, MYL2, SQSTM1, DLG3, ZNF319, VASP, XPA, DNAH7, ABCG5, WDR45, SLC7A7, XRCC4, PRKCE, SLC6A20, PRKACB, RCC2, BBS1, BAK1, WNT5B, POLR1D, RGS4, SRCAP, MASP1, SCNN1G, ERCC6, PEX13, MAP2K5, HMGA2, ABHD5, PRPF18, OR1G1, RASA2, SEMA4C, SP3, PML, GOPC, CLEC3B, MEF2A, ADIPOR1, ATP7B, IRF2BP2, STK4, SPAST, ERCC2, AKR1C3, RPL5, FANCA, MDH2, ERCC3, ZBTB16, MAPK8, CCNB1, ARHGAP17, OAS2, CARD9, PTDSS1, IFT52, USP2, SLC6A1, RPS17, AAAS, CHD7, SRC, TMTC3, PKD1, RUNX2, CDCA7, CXCR4, TRPV4, PDE2A, AURKA, CDT1, SIAH2, CCL25, KPNA1, SLC18A2, SLC6A9, GDF3, CAMK1, SMO, PLEKHF2, ZNF93, RPS6, CAV1, SKI, LZTS2, LAMB3, SHOC2, PTPRN, EXTL3, PAX8, TRIM63, MAPK8IP3, CALM2, WDFY3, ATP1A3, P2RY2, APCDD1, NF2, BCL9, PSMB2, KLHL7, MYOD1, RPP25, TFB2M, RPUSD4, COL11A1, NUP107, PDE7A, PSMD3, SH3GLB1, CRB3, ZDHHC13, NHERF1, CDKN2A, EZH2, TNF, ANKH, LGALS3, RPS7, ALG9, CNOT8, CAV2, SLC8A1, PPP2R3C, MTA3, LRRK1, CYP4F12, ACVR1, SLIT2, ACTN2, NUDT19, BMP7, PPP2CA, OR10C1, JAG1, MFGE8, SGCE, P2RY1, FBXL4, JAM2, ATRX, NIPBL, SPTAN1, SLC26A5, SLC13A5, PDGFRB, STAT3, PLCG1, PPARA, CNOT1, TP53, SCN5A, RPS9, TOMM20, GNE, SERPING1, PIM1, PIN4, CASP3, CHRNA10, FOXQ1, OXTR, CACNB3, RELN, PINK1, RPL29, PCM1, DYNLL1, N4BP1, KRT20, FOXP3, PFKFB3, TRH, ERCC5, IL10, PYGL, PDGFA, TMEM127, MTMR9, TGFB3, MAP1LC3A, GALNT14, EGFL7, KRT1, TRAPPC2, TFAP2A, TBX3, RLBP1, PRKAR1A, NLGN2, RHOA, PINX1, PSMB10, TMEM79, LMOD3, FN3KRP, AHR, DDX6, ZNF81, RORA, MTHFR, RAI1, CHMP5, CAPN1, STX16, SMAD2, TXK, RAP1A, LFNG, GALT, TERT, AFF4, MAP3K11, SIX3, WWOX, ATIC, FADD, SMARCA4, PSEN1, C1QA, ZC3H15, NOX4, AXL, PKD2, CST7, PSMD4, SGPL1, PAK1, ALS2, RYR1, MAP1B, SYNJ1, ITM2C, CXCL12, TRAF2, PSMB5, TIMP2, TEK, RAB33B, DEGS1, ZFAND6, UPF3B, SLC4A8, CALR, FOXP1, CCL20, DYRK1A, ACVR1B, NME2, SDHD, MATR3, SLC5A6, NEU1, F2RL3, KIF14, CD6, SIX5, PAQR5, CDK5R1, PLA2G6, PTCH2, ACAT1, KCNH2, MICAL1, PITX1, KRT17, MCOLN1, TSFM, SIN3A, SERPINE2, PPP5C, PIK3CA, PLK1, G6PC3, TREM2, ACSL4, SPHK1, HSD17B4, SLC2A1, TMEM67, DERL1, SAMD4B, SLC17A7, KRAS, FLII, ADIPOQ, RPL27, CPAP, CDC42, ARRB1, PEX14, SON, PNPLA8, PRPF8, SULT1A3, PHYH, PAFAH1B1, TLR4, ITGB4, PDCD1, CMTM6, DACT1, RHBDF2, SLC2A4, PMP22, ARHGEF2, TSC1, NDUFS8, VAMP3, PRKAG3, KLHL22, PHIP, MRPS33, MAF, TNFRSF1B, SVIL, SRD5A1, CANT1, NEO1, QKI, PEX16, RGS10, SYP, CD8A, UBE3A, FZD5, XAB2, SERPINI1

Column: 12920_2022_1306_MOESM3_ESM.xlsx-GO_gene_sets_used_in_the_GSEA-Unnamed_224
Caption: Additional file 3. GO and KEGG gene sets used in the GSEA
Genes (512): TNNT2, OPRM1, PDE8A, PKN1, CLEC7A, PTPRC, DNMT3B, BUB1, TBC1D17, ALOXE3, TTC12, SPTAN1, MYL6, CALM2, PKD2, MTA1, MRPS23, DNAH7, NFIA, RPL27A, BNIP3, TMEM88, CDKN2C, LRIG2, TCIRG1, MBD5, DDX19A, SRI, VAV1, UBE2V2, OPRL1, SLC26A6, TP53INP1, ALDH1A2, HDAC4, PRDM8, SLC1A2, PXN, FZD9, ARHGEF10L, AVP, FBN2, RPL30, UCN, NDE1, RAB8A, ATR, TMEM14C, JMJD1C, PKLR, FYCO1, ACADVL, STAT6, KIAA0753, RB1, CXCL12, SPINK2, BFSP2, LGALS9, CTDP1, CASP8, YTHDF1, INSR, CDC7, MAPK10, RAC1, ELOVL2, CYB5R3, PRKAR1A, RPL31, ABCB11, LYL1, TINF2, SERPING1, KLHL14, SLC18A1, SAR1B, SMPD2, PLXND1, UFM1, PPP1R9B, ARSB, AHR, NME3, MKRN3, CIZ1, ACTG1, GATA1, TUBB, PSMB8, ASB2, MKS1, HADHA, GOPC, SCN7A, PSMB3, SLC24A3, SLC25A12, GTF2IRD1, GATAD2B, SRC, CAV3, NSUN2, STUB1, MBD3, ATP6V0E1, PIK3CD, SULT2B1, SPATA20, CHRNA7, PAK1, MRAS, SPAG1, CCL5, ZBTB16, MICAL1, TRPM4, HEG1, SFRP2, HAP1, BAD, PURA, AP3B2, BPI, TGFBR2, IMPACT, NEBL, SLC2A1, NLGN3, TBKBP1, CIITA, KL, SDHB, BRCA2, GNAS, ZP3, TUBA1A, SKI, INTS1, TRH, ATG5, BCOR, CYB5A, BAG3, TMEM59, LACRT, ANTXR2, SLC9A1, PSAT1, SCARB1, ME1, TGFB1, MRAP, KHSRP, PRNP, CD3G, MAP2K2, PLSCR2, SMC3, SCN5A, CEP290, CBL, PRKCE, PLAA, NDUFB10, ABCG8, PRKCG, BRAF, PTAFR, DHDDS, SIGLEC10, SEH1L, ANGEL2, HMBS, PRMT6, MME, USP11, ATF6, RARB, MAP2K6, MINK1, SMAD3, CCNB1, PCYT1A, TRPV2, GLYATL1, ADARB1, INS, PABPC4, HPRT1, SQSTM1, RDH14, AKNA, PIK3CA, C19orf12, CNFN, ATXN10, SIRT6, ACADM, RP2, CUL3, STAR, BCAN, HECW2, SOCS1, HIP1R, COL9A2, SIX3, SMN1, VAMP2, CD33, MERTK, KCNJ1, PLEKHF2, LAMA3, GDAP2, COG4, SLC6A20, LPL, NPR2, TSC1, DOCK6, PNOC, ABCC10, AP4M1, HCN1, PPP2R5D, NAT10, RAP1GDS1, OPLAH, SEMA3F, PFKFB4, TRMT1, PPP2CA, DDX23, ZNF71, TMEM43, PSMB9, RTTN, WFS1, DHODH, LDHA, SSR1, PTK7, PTP4A2, SEC23B, SLC20A1, MCTP1, PSMC1, RGS12, PSEN2, PLEKHB2, GAL3ST4, POR, USP9X, KLF10, MYOT, PRKAR1B, CCKAR, PDZD11, INSIG2, RNF111, PF4, BCHE, EPAS1, TNFRSF18, MMP3, KIAA0586, TYRO3, MSH2, PCCA, LRRC32, RPS14, PEX13, CPNE6, UBE2A, MAFG, CASP5, PIK3R5, NLRP3, NKAP, MLH1, PLS1, LACTB2, PIGV, BMP7, CTSK, PABPN1, NIPBL, BTK, PIGY, CHD7, PPP1CA, AURKAIP1, TNFRSF1A, EPS8L3, RPL5, ZBTB7B, ASB13, ZBTB11, UCP2, TGIF1, CLCN7, JPH4, MAPKAPK3, MC1R, NUP133, BRCA1, PKD1, PSMB6, CD19, TCTA, TAF1, PSTPIP1, MAPK9, RNF146, TPM1, NTHL1, ULK1, CDKL5, ATRX, ADRA2B, HTRA2, PTPN12, HDAC10, NOL6, CD14, DNAJB13, PIK3R1, RELN, NFIB, NLGN4X, CD46, MICB, PIGN, FOXH1, RHBDF2, LHFPL3, SCARF1, LATS1, NPR1, PKN2, TFB2M, NME1, TPT1, RDH12, PDGFA, POLE3, UGT8, NCK2, KEAP1, VDR, MAPT, NPC1, AHI1, CDC42, RFC2, CAV1, IFT74, PSEN1, BAP1, NEUROG1, BCL6, REEP1, PCBP4, RTKN, STAT5B, IFT20, TNFAIP3, PTGDR, LRBA, TF, DVL1, ABCC9, DNAJC3, C1QB, MGMT, SPRY4, BCR, MYOCD, OR52K1, IKBKG, PODXL, IQGAP1, LSM7, VAMP3, PSMD5, LBR, SEMA3B, PIM1, ATN1, TRIM8, CLTC, SPTB, ITSN2, PTPN22, MADD, PSMC4, SLC25A4, PCNP, NEK8, RPS20, ROCK2, IRF2BP2, RAD51C, SORL1, EMD, SELE, CC2D1A, FAS, P2RX1, PRDX1, RPS7, TSPAN7, USP47, STC1, TOMM7, KIF11, FXR2, USP7, PCOLCE, TG, MEGF8, B4GALT7, TRPC6, SSH1, TFAP2A, TWSG1, POM121, NTN1, NUDT9, ERCC3, RPL27, MDH2, NAV3, FGFRL1, BLM, COX4I1, BLK, BAZ1B, CANT1, TCF3, NIN, PLEKHA1, FLI1, KPNA2, TRIM34, PIGF, METTL4, COQ6, GBF1, KIF7, GJA10, SYNJ2, CCL19, TMEM127, ERRFI1, TAF6, MARCKS, NAB1, ITPKC, PSMD10, ZNF16, TNR, IRS2, MAP3K7, PDHA1, GDAP1L1, COL4A4, BGN, DHCR24, TTN, TRAPPC4, GNB3, P2RY6, TTBK2, MAP1B, TMCO1, POMGNT1, RORC, TP53BP2, SRP14, GPR173, ALG13, INPP5E, TGFBR1, RAD21, SLC6A9, CHST3, OR2A2, MAF, UNC119, TBX6, SLC44A2, NTSR1, SCN9A, TAL1, SNRPB, FOXC1, PPARA, CHCHD2, CCL21, CDCA7, ASCL2, MADCAM1, HERPUD1, P2RY2, CEP57, PDCL3, KIAA0319, TIMP4, VPS37A

Column: 12920_2022_1306_MOESM3_ESM.xlsx-GO_gene_sets_used_in_the_GSEA-Unnamed_225
Caption: Additional file 3. GO and KEGG gene sets used in the GSEA
Genes (497): PAK1, CAV1, PRKG1, GALNT12, ZWILCH, TRIM14, ADAM9, DMPK, TRIM36, FAM111B, GATA5, SMN1, PLA2G3, SLC23A2, FANCB, ABHD12, SRGAP1, RPL26, YTHDF1, MUC1, WNK1, FBXW7, BCAR3, MTFMT, COQ9, SPATA2, SLC20A2, ZNHIT3, GATAD2B, MOCS2, ACSL4, BMPR2, TP53, IDS, PTGER1, NUP88, BLZF1, ACVR1, SPTBN1, PDGFB, IFT81, REEP5, CCNB1, AP3D1, DLG3, KRAS, MMAB, MSTO1, OGFOD1, SPTB, GPR174, MDM2, SMARCC1, RET, OR52I1, PSMC2, KLK7, GRTP1, SELE, VPS11, TAL1, ARRDC4, SRY, EIF2B4, HYAL2, NDFIP2, MRPS25, CD81, FLI1, KRT6A, TKT, TSEN54, TGFB3, TSC2, KCTD7, GNPAT, MRPS11, GDF15, PKNOX1, MOV10, NPHP1, NSD1, TOMM7, PPARA, VNN1, AP1M1, NPY1R, BAG3, DBR1, RTN1, CDK5R1, RAI1, PKP4, SELP, SPOCK2, SLC1A7, MRPS33, SOX18, SRCAP, POMGNT1, NEUROD2, SFRP1, RARRES2, RERE, SETD3, PAM, MAK, MBTPS1, PLOD3, CALM1, SON, GPR35, UBE2B, ARRB2, SPAST, TBX6, SHH, C4BPB, PSMB10, IL27RA, PMAIP1, SRD5A1, MCOLN1, CASP2, CAPN2, SYP, CIZ1, NME2, ZDHHC16, PARN, P2RX1, NTF3, MRPL48, BYSL, ZBTB16, LDHB, OVOL2, RUNX1, PODXL, LITAF, BCORL1, MID2, STEAP4, PEX6, SMPD3, GALK1, TM7SF2, COL12A1, MMP14, SMN2, RPL31, LIPH, ATG5, USP47, CFC1, SLC1A4, HEXA, TRIM5, GDAP1, PSMB9, TMF1, IFT52, PDGFC, CHRNA10, NCF2, NHS, SLC18A2, RNF6, MEFV, KCNQ2, ENTPD5, PFKL, GLB1, LEF1, RDX, NR4A2, DVL3, SLFN11, ESX1, PIK3R1, NDUFS1, CKAP5, F2RL3, CCL23, HIRA, DUSP16, SLC25A1, PLXNA2, ZBTB17, RSPO3, PDGFRA, FANCF, NPPA, LTA4H, AXIN1, TSPAN6, PER2, EZH2, CCNF, KIAA0753, ELOVL6, IRS2, MAF, CLSTN3, ANG, PORCN, SEMA5B, COQ2, MS4A1, PIGC, POLR1C, KCNJ10, RIC8B, PRNP, NPY2R, RAF1, SLC45A1, FLAD1, SRL, PIK3CB, PLEKHM1, RPS6KA1, LAPTM5, SMAD1, CNTNAP2, TRAPPC2, OXSM, SEMA4A, NHERF2, PIGL, PHF20L1, MEF2C, MAPK8IP3, DYNLL1, TRPM4, OXCT1, STIM2, CDK10, SMYD2, ATXN10, ABCF3, CD36, HPRT1, NUDT9, TTC12, MKS1, PRSS12, PIK3CG, UNC45A, SKAP1, PBK, RPL32, CALM3, ARID2, ACTG1, CXCL9, PDE9A, CYSLTR2, PSMB4, NGFR, PIK3R5, BCR, TYROBP, NR1H2, THOC2, EPB41L5, TRPC1, MRPL24, PSMB7, QDPR, LMOD3, SLC24A1, PLSCR3, YTHDC2, PMM1, DYSF, TMSB4Y, SH2B1, TGM2, SSR2, CUL7, PPP2R3C, SREBF1, SMARCA4, BCAS3, PLOD1, ERCC6, UCN, KCNN3, EPHA4, PTPN13, TCF7L2, BMPR1A, MFN2, TPM2, FANCA, STAC3, TNFSF18, VAV2, SCARB2, GAD1, SH3PXD2B, PKD2L1, LIN7B, PSMD4, FZD5, DDIT4, DNM2, RPS27, EEF1A2, NDUFA7, OTUB2, CASP8, RPL28, KIFC2, EIF5A2, COX7B, HDAC4, SMAD3, HPS1, WDFY3, DOCK6, STXBP3, NUP153, DACT1, EVL, ANXA11, SPRY4, KCNJ2, CENPF, SPINK9, CCND2, PPP3CB, PLCB2, SRP54, CYP26C1, P2RX3, MX1, NIN, RAB24, MARS2, VASP, COL11A1, TESC, TRPV4, ERCC2, PRDM1, STS, PPP2R1A, STX11, OTX2, AURKA, USP9X, NME4, TRAF2, ATP11C, RRM2B, TAOK1, NEK1, PTGER4, SPIRE2, MFHAS1, CCNB2, POLA1, APTX, TBX3, RNF125, NGLY1, SMARCE1, PTPRK, ARHGAP21, CCL19, SMARCC2, GNS, CDK5R2, B2M, TPM3, PAQR8, SLC33A1, RASA1, SPTA1, SRP14, WAS, HYLS1, EVC2, STAT5B, CDH2, RGS16, ALKBH5, SCN10A, CUL4B, TGFBR2, PPARD, LAMA2, CALR, STC1, PGLYRP1, TPT1, AXIN2, CTBP1, MRPL39, SLC26A2, PTPN11, RNF168, PPP1CB, HYAL3, NUP107, PNPLA2, CCDC40, MN1, FBXO31, LSM8, ATR, ADIPOQ, MECP2, MMP9, PRKRA, CIITA, DHODH, DHDDS, NUSAP1, ZDHHC3, WDR77, HERC1, FLT4, PDCD5, GTF2IRD1, LAMB3, TAF2, CCDC51, SYNE2, RPGRIP1, CEACAM1, SLC25A14, RPL10, DHX38, CBL, PLA2G4A, PTEN, MYO1G, CDK5RAP2, PTAFR, POLG, PRDX2, CD19, EXT1, VPS37C, NAIP, PEX14, SUMO1, KLHL24, POLE3, NAB2, PEX16, METRN, HSD3B7, NRP1, CARD11, CEP63, FOXH1, SDHD, TLR3, FANCL, ACTL6B, MMP2, CD44, NQO2, DNAJC13, RAC2, COX6A1, MAPKAP1, PSEN1, KPTN, TNXB, PRDX6, PKD2, GREM1, PIGH, PRP4K, TRIM21, TBL1XR1, C1QC, TEC, OXTR, CCNT2, DEFB106B, SIX4, B4GALT5, CPNE3, PAK2, RFC3, FZD9, CHST3, THBS1, CCBE1, FOXP3, PRKAR2A

Column: 12920_2022_1306_MOESM3_ESM.xlsx-GO_gene_sets_used_in_the_GSEA-Unnamed_226
Caption: Additional file 3. GO and KEGG gene sets used in the GSEA
Genes (503): NF1, RIN2, NUSAP1, NEB, CD40, C17orf75, HAO1, PMM2, PIGQ, NDRG2, NOTCH1, GPR35, MYH11, MTMR3, NR1H2, P2RX1, CD34, HCN1, POLA1, TTC12, TGM1, DNAJC6, MDM2, PAK2, GNAS, TMOD1, ALKBH5, POU4F1, CDK5R2, SHH, TCIRG1, SIL1, ERCC8, FAT4, CDK5RAP1, DSP, TRPC6, RPL29, MYOM1, CHD4, KCNJ5, AGPAT3, SLC7A7, NUCKS1, SMURF1, CEP290, CDC42, CASP1, PLAGL2, PLCG2, SH3TC2, GPR65, SPTLC2, LRIG2, RIOK3, PIAS1, MTMR6, SH2D1A, PSMD5, PROK2, FKBP14, RPL34, PIK3CD, CHAC1, RPGRIP1, DHDDS, CHD7, GLB1, PSEN1, BRCA2, RPGR, NPM1, MS4A2, COL9A1, TBX18, PLOD1, NR2E1, PRDX1, ZWILCH, ATP2A3, MYH7, KLRC4, OCRL, ARHGEF2, ATP7A, BBS2, PTGS2, STUB1, ILKAP, RAB11FIP4, RAB13, COL1A1, C5AR1, LMOD3, FTL, SCARB2, TSPO, NR1H4, NFE2L2, SCNN1B, PRKACB, CCL19, SNAP29, MAPK1, TCF12, PSRC1, LATS1, BID, MX2, BAX, CD53, GLUD2, REEP6, ZNF81, BECN1, BLK, PSMF1, PPIB, RIPK1, CFB, NKAP, NOLC1, TRIP4, ATCAY, SPTBN4, EIF2AK4, MSR1, GPHRA, SERPINF1, PSTPIP1, PRPH, REL, SPTBN1, ZNF148, NRAS, RAF1, NOG, RYR1, DMPK, RPH3AL, FLII, PLAU, XYLT1, WFS1, SORL1, THBS1, P2RX4, NR1I2, TGFBR2, CCL25, CTNNBIP1, GFI1B, PDSS1, BCL6, ADNP, IFT57, RFC4, BBS1, PRKAA1, TBK1, IFT52, SSR3, SYT7, RPS26, ABHD5, PGM5, TREX1, AFF4, KYNU, TRPC5, HUWE1, BMP1, ARMC1, PDPK1, PODXL, SLCO2A1, PEX5, TLR4, DCHS1, SLAMF8, KIF11, LEMD3, SKIL, SCAMP1, ATP6V1E1, BMPR2, PSMD6, PEX1, ARL3, SPTBN2, SNRPA, SRP68, UBE2D1, ACTG1, PFKM, CAPN2, SMAD6, PAWR, BMPR1A, OR51D1, PEX11B, MNDA, SLC24A3, VCP, ITCH, FBXL18, PSMB5, NUP98, EEF1E1, RNF4, PDGFRB, DNAJC5, ZFAND1, PREX1, MGAT2, ELOVL4, PSMB10, USP8, SSPN, RPS6KA2, PSEN2, PPARD, WBP11, NRCAM, TMEM70, ANP32A, P2RX3, SMAD4, ERGIC1, ALDH7A1, SLC35D1, LZTR1, TRIM8, PRSS8, PIK3CA, RIMS2, NPHS2, TREM2, PNPO, PLK1, RRAGC, SLC2A1, PAK1, PIGT, CCL21, PDK3, GPRC5D, VCL, TIMM8A, PLCE1, HS2ST1, CLEC7A, PPP1CC, TXK, NOL3, COL6A2, RDX, SERPINE1, TBX15, TNF, WIPI1, RPS6KA1, NIPBL, TPI1, EDN1, SSR4, MAFG, CHKB, MUC2, FH, SNX14, ERCC6, ZBTB16, CEP57, PLP1, SLC9A3, TLR2, AKAP4, ZCCHC17, PRKCZ, TSG101, GATAD2B, PARK7, HAP1, ACVR1, ARL6IP6, ABCD4, SMOC1, USF1, SGTB, ZBTB7A, ACTN2, TBX20, CACHD1, ING4, VANGL2, PLSCR4, GTF2IRD1, RASA2, ALOXE3, TPM2, VEGFA, PSMD7, CASK, SKI, UCP2, RARRES2, CSNK2A1, POLE, BAZ1B, NDUFA10, DHX34, OFD1, WDR4, GPT2, CLN6, SMO, SLC22A1, TRPV4, TCTA, SERPINH1, PACS1, LDLRAP1, MPL, PLCB3, ATF4, AURKB, NFKBIZ, SMN2, ZMYND10, BCL10, MKKS, BST2, OR5T3, CASP9, KCNQ1, SUMO1, CD22, NODAL, HNMT, SYNE2, BAIAP3, TPSAB1, POU3F4, STK3, BCL2L12, C19orf12, CEP192, PSMB8, FLI1, ELN, ALG9, CAV1, PPARG, FANCA, FANCF, PDGFRA, KLHL7, VPS18, ARHGEF5, PPP3CA, GPC1, SOCS3, PTPN6, NDST1, TUBB1, TBC1D24, MRPS23, HIF3A, TAF4, L2HGDH, XYLT2, MRPL1, GJB1, CLTC, SFRP1, AXIN2, UBE2Z, DERL2, CALCA, PAM, HYAL2, PIK3CG, TRAPPC2, SRF, PTBP1, DNAI1, SFI1, PLCH2, TNR, C1QA, VIL1, LACRT, BBS4, SOX18, PKHD1, ATR, SELP, PDE6D, RPL23, RPS20, CNNM2, PLCB4, PRRT2, BMP2, TCF15, CRYBA4, SATB2, CAV3, SUPT6H, THRA, ASAH1, TRPM2, PTPN14, PIK3C2A, ADAR, ATP10A, THBS3, PLXNA3, BTG2, TCN1, SNX3, RTN2, POLG, ALG13, PARD3, G6PC2, CTBP1, WAC, TRPC4, TRAF3, CDC73, TBL1X, IMPDH1, BCKDHB, IDH1, CCNT1, ING5, VAC14, NPHP1, SPIRE1, KRTAP9-4, SGCG, TSPAN7, ROM1, NEK1, DHX38, RPL37A, LIME1, PAK3, ATP6V1A, HACE1, HPS6, LRFN4, AGPAT2, SLC25A19, SLC19A1, SMARCB1, NKD1, KL, PRKAR2B, LTF, NCK2, MOCS2, FZD7, TBP, PHACTR4, KSR1, PPP2R5D, GAN, DDA1, NPC1, BRIP1, NEUROD2, PTGER2, TGFB1, SOHLH2, PPP1R14A, TNFRSF8, PARP9, CD83, RPL35A, CUL3, OLR1, JMJD1C, ZW10, LDHC, CD74, SIN3A, UNC13D, KRAS, PPP2R5A, RUNX3, GATA1, FZD3, MID1, NCKIPSD, TFAP2A, DDX43, PDPR, MAP2K1, PSMC3, THAP7

Column: 12920_2022_1306_MOESM3_ESM.xlsx-GO_gene_sets_used_in_the_GSEA-Unnamed_227
Caption: Additional file 3. GO and KEGG gene sets used in the GSEA
Genes (485): SLC11A2, MUC4, GORASP1, PPP2R5B, BAG5, GDPD3, TGFB3, MAPK3, GMNN, SEMA3E, RGN, SAMD9, PIGT, CCND1, OR11H4, MYD88, KCNJ8, ENPP1, FOXP3, IGHMBP2, NIPBL, POLRMT, OFD1, WAS, RAD1, GPR101, TMEM67, NEUROD2, FAM50A, P2RX3, TSC1, RET, IRF2BP2, ELOVL7, PLOD3, FBXW11, MAP2K2, MAP6D1, DOT1L, PPP2CB, USP47, TOLLIP, FTSJ1, PSMC4, IFNG, ATP6AP1, RELA, SEMA4A, ACP6, CD207, SMARCB1, DACT1, PPP5C, FLI1, VPS13B, TF, PARS2, FBXO31, RPL38, RPL10A, GPR137B, TMSB4X, ARID2, FBN1, DOCK8, CYP21A2, ARL8B, VAPA, RAD51C, ERCC2, CHD4, PDGFRB, NDUFA13, CDH2, IARS2, JAM3, TRIP4, PJA2, CFTR, IDH2, PPAT, PARD6A, XPR1, ACTB, PABPN1, POLR1D, NHERF1, PSMD8, TRPC5, SLC25A1, USP18, SNRPA1, SCN9A, WNT3, TTK, MYH9, GPR65, KRT16, FANCA, DLGAP2, NRGN, MAP2K4, MORF4L2, CYP1B1, PELO, TTC12, AXL, TIPE2, KLRC4, IL7, ZNHIT3, P2RX4, CACNA2D4, VEGFA, TERT, PSMB4, SFRP1, DYNLT1, EEA1, OXR1, MMAB, MEGF10, SOS1, RNF13, BBS12, TLN1, STK4, TRPM2, NOTCH1, IL23A, CASP3, NDUFS1, PRDM1, ZWILCH, OTX2, FANCF, ENG, PSMB9, AP3D1, MEF2C, OR52A5, ATP2A1, SIAH2, PLCG2, NDST1, MAG, RAI1, TTR, NPR2, C1R, SH2B1, RABEP2, TEK, KIF27, TCIRG1, LMBRD1, DBF4B, GJA5, RIC8A, MST1, CROT, ANXA8, ABCC9, SCARB2, RAB11A, ATP7A, STAT2, MAP3K7, PTK7, FGFRL1, PALM, BNC2, ATAD3A, C3, SLC7A6, ERCC5, SOX6, PRPF4, USP45, POLE2, SSH1, RPL31, ATP6V0A2, ZNF81, PRKCA, SGPL1, MMP14, PKP2, PSMD7, KIFC3, ATP6V0D1, KRTAP4-3, OGDH, SPSB1, CD28, SLC2A4, TYRO3, MDM4, DOK4, KLHL15, MNT, MAPK1, FANCG, AFF4, RERE, MYB, CTDP1, LRRC8C, WT1, BECN1, PAK3, TAF4B, REEP6, CEP290, MAP1A, DIXDC1, DOCK7, SFTPD, BAX, SNRPB, RPS6KA3, NUP214, SRP54, DHX33, TINF2, ABHD5, PHLDB2, RAPGEF6, SDHD, UPK1B, ANGEL2, SYP, CDKN2C, SEMA5A, CBFB, DDX6, ABHD6, LRFN3, SGPP1, SFRP2, PSMB6, ARMC10, RNASEH2A, ATXN1, SIPA1L2, DAG1, TMSB10, PPP1R10, RAPSN, MRPS33, CDC20, SLC14A1, CYFIP2, PRPF8, VPS4B, HTRA1, SPTBN2, LEP, NCOA5, SMOC1, ASCL1, RIPK2, ADAM9, CALM3, RRAS2, LSM2, PTGER3, PNKP, MRPL44, ADAMTS1, BBS2, NF1, SLC35C1, CD68, YARS2, AQR, COL7A1, ACTG1, TRAPPC4, ANAPC5, THTPA, TLR3, PYGM, FZD6, SLC29A3, TNFSF8, JAG1, SART1, ACY1, CPT2, ZC3HAV1, TNF, PLXND1, CDC73, PFKP, PSEN1, SMAD7, SVIL, LPIN2, MAP3K11, SON, CASP2, PTPRN, FANCL, ARL13B, PPARA, BMP2, CSPP1, NTRK1, SURF4, ODC1, RFC5, FIP1L1, TIMP2, RUNX1, CTBP1, DYNC2LI1, CP, SMO, THRA, OPN1MW, UBE3B, IL33, SALL2, CD33, DYRK3, MS4A1, RASGRF1, HMGCL, TBXAS1, LRRC8A, ARID1B, JRK, SCG5, TWIST1, MTX2, HEG1, WHR1, NUMB, VAMP2, CCBE1, GOSR2, CEP350, LARP6, ATP2B1, CAV1, FOXH1, NDEL1, KLF4, NBN, DZIP1L, UBE2D2, POR, POMT1, CEP57, NEK1, GPAM, TNXB, PNPLA2, SSTR2, CCND3, LMNA, NUDT11, SMC3, PLAUR, PSMC1, POU5F1, ACAD8, PPP2R3C, CAPN3, ZNF703, PPP1R9A, PAK1, WDR35, ZFAND1, MVK, TRPM7, VIL1, TBL1X, INPP5E, ITK, MYSM1, RANGAP1, HDAC4, ATP6V1D, SUCLG1, CAV2, PPP2R3A, KIAA0586, ODF2L, PAX2, DLG4, PTPN6, LAMA2, ENY2, ATXN2, PAF1, TNFAIP3, ALG13, SMAD4, FGFR3, SEMA3G, NR1H2, TNFRSF4, PER1, CHST3, PIK3C2B, PF4, MYO1D, RREB1, EPB41L4B, NGFR, SHOC2, BUB3, BAZ1B, BMPR1A, RTN4, PEA15, TTC4, OSBP, NOTCH2, LEF1, COL11A2, MYO9A, NDUFB8, FLNB, ATP7B, TESC, CD38, SUCLA2, NDP, PEX1, CD55, PIK3CD, NPPA, RPA1, KIF11, PHGDH, NR2F2, MTM1, LAPTM5, PIN1, TGFB1I1, POPDC2, C9orf78, SIN3A, THBS1, HDAC10, SAR1A, HS6ST1, TBCD, PIK3R1, FAM20B, NAGLU, LEPROT, ALKBH1, SNAP25, CXCL6, PSMD10, NEU1, ENPP2, PPP2R5D, TRAK2, VPS33A, USP27X, RNF26, TTN, PORCN, RPL35A, SOCS2, SUV39H1, PTPRA, MPI, SERPINH1, CEP192, LYN, SLC26A6, IER3IP1, GCDH, MAFB, GJB1, TBX3, MTMR2, SLC12A5, POLD1

Column: 12920_2022_1306_MOESM3_ESM.xlsx-GO_gene_sets_used_in_the_GSEA-Unnamed_228
Caption: Additional file 3. GO and KEGG gene sets used in the GSEA
Genes (497): MYH3, SPAST, PTPN11, PTPRC, RHBDD1, IFT52, TLR2, UROS, STYXL1, HDAC3, PSEN1, WARS2, RABEP1, DZIP1L, DHDDS, ELOVL6, GAL, ATP2B3, TNFAIP1, YAP1, PIGV, ANKRD11, TBP, VPS13B, ITCH, SLC39A8, TFR2, PLA2G4A, MYOM2, TGFB1, PDZK1, HSPB3, SLC13A2, DMPK, SERPINE1, PITX1, AIM2, PPFIA1, TNFRSF1B, NOTCH4, GPR101, ATCAY, COASY, SPIRE1, GUSB, SLC38A2, CXCL11, GFPT2, YTHDC1, CASK, SCYL2, SGCA, TAF5, MDH2, PPARD, PHLDA2, PTRH2, NIN, ASXL1, HYAL2, SLC41A3, TRPC6, RNF13, APP, USF1, PTPN2, SH3GLB2, RPL26, CCDC40, NMT1, VPS35, TGFBR3, RPLP0, MYBL2, PDK3, SOD1, OPA3, P2RX4, POLG, WDR35, PPIA, DDX18, LAMA2, SURF4, ATRX, APOL1, RFWD3, NTRK2, PDE3B, DDA1, NMI, SPTBN4, PPARA, PPP2R1A, BARD1, PMAIP1, MYO9A, AGPAT2, AURKB, TBCE, NOS3, RPS7, GP1BA, ACTB, FZD7, POMGNT1, JOSD1, RANBP2, TNFSF4, DUSP22, NXN, CLPP, STEAP3, PGAM4, PEX11B, PLVAP, SQSTM1, GTF2IRD1, ALG14, PLAA, OR51M1, GJB1, SERPINA1, CACNA1H, TFDP1, CCL5, LGR5, ABCA1, FBXO11, SESTD1, SRGAP3, DDX6, JPH2, PDPK1, ANLN, MUC5AC, IFT74, ITSN1, NRF1, TOMM7, JMJD1C, BIRC3, RTTN, MCM4, FIGN, MAP1LC3B, SLC4A2, JAG1, WASL, PARP11, CAV3, HLA-DPB1, NEFM, PIP5K1A, BRCA2, P4HB, NCAM1, PDE6D, TAGLN, ABHD5, BAG4, PAF1, PSMC5, KRTAP3-3, AGXT, SEC63, RFC2, PSMB10, PRKCA, NUAK1, DEPDC5, JPH3, CAV2, USP9X, THAP1, PTPRN2, RANBP17, DNM2, WNT7A, PTPRO, FAT4, SLC4A1, TRPC1, CHMP5, RPL37, CAMK2D, CTBP1, TEAD1, PSMC2, RPL35A, SMARCD3, CACNA1A, RNF135, CTDP1, CCNL2, NRCAM, CCDC28B, RIPK1, SNRPC, PLA2G7, PAX2, PMP22, PEX26, CNTNAP1, ZFP91, RAD17, CFLAR, IRF5, DOCK6, COQ3, ANAPC7, CFH, SPSB4, PRPF4, ACTG2, TLR4, PIGN, TAF1, LIPC, PDE6B, GORASP1, GTF2E2, C9orf72, PSMB7, LEPROT, AFF2, SLC22A13, RHOT1, DYRK1A, TNFSF18, PGAM1, SUPT3H, PRMT6, RAD50, STK11, CD4, CAPNS1, PTN, EP300, ZNF81, TRIP4, CEP55, KRTAP5-7, ACOX1, PKP1, SLC28A1, PEX7, KIF21A, PHF20, PARP6, POLR3A, CASP8, SMAP1, KCNN3, BUB1B, NPPC, PRKAA1, SOX10, SEMA6A, TMEM38B, DNAJB13, MMP26, PIGT, CAD, PCK2, SHH, PGAP1, TMEM67, LDAF1, MTX2, SATB2, RIN3, TFE3, AKR1C3, TIMP4, SYMPK, KLRC4, ASCL1, CPNE1, MRPS21, DCLRE1C, FANCB, RAP1B, RFX4, NDUFS1, ATP7A, CLCN7, RREB1, CD200, VPS18, BBS2, ZCWPW1, SOCS1, IL21, RAP2C, CUL4B, HIRA, PPP2R5C, NKD1, LYZ, POLB, ZNF335, WWOX, COL2A1, UMOD, NUP188, KIF3B, FGFRL1, UBE2D3, WAS, IDH3A, HDAC9, LRRK2, AVP, PLEKHB1, NTF3, MDK, PDGFRB, KLF10, MYH6, CACNA2D4, ARSB, BAZ1B, KLHL24, SSPN, PRPF8, RGN, SP1, POLE, TBX19, FARSB, BAK1, RLBP1, TTN, ZC3H12A, BCL2, TRIB3, EEF1E1, OGG1, C5AR1, PLD1, DHX38, D2HGDH, DNAJC5, SLCO2A1, TNFRSF1A, SERPINB7, MICAL1, L3MBTL2, XRCC4, SPAG1, P2RX5, GDPD5, SLPI, NOL6, PRKDC, MYO1G, MMP9, CD80, NDUFS8, SYP, NRAS, ZBTB11, SNAP25, TAP2, ATF4, SP100, TLE1, SFRP2, COQ6, PSMD8, PLCG2, AFF4, CACNB3, SFRP1, LARP7, RETN, BDKRB1, SNX17, LPIN3, PEX14, TASP1, RPL27, MTHFR, TF, TALDO1, UBE2B, CLCN4, IQGAP1, CSPP1, PDE6G, BAD, MME, PINK1, DALRD3, BMPR2, RPS6KB1, NEU1, RPA2, STIM1, C1S, CCNT1, SSTR3, AFG3L2, MAPK3, TNFAIP3, RPL32, KRAS, COL11A1, SAMD9, ANKMY2, TCN2, CDK5R1, SEC24C, FBXL15, TBCD, RAI1, MAP1B, THBS1, IKBKG, PSMD9, PIK3C3, SLC6A1, ADIPOR1, CHD7, SEMA6D, HSD17B8, KIF11, ROCK1, SDHB, CEP290, NR1H2, HMGA2, KIT, TNF, PANK4, PRR5, TGFBR1, SCAMP1, SREBF1, PEX19, ROCK2, PRKCD, RPL14, HIP1R, TKT, ODC1, ENPP3, COPS2, TPSAB1, PARS2, MAP2K1, ABCD3, PPP2R3C, MAP2K3, AURKA, SUCLA2, ACTN4, ITGB4, RERE, P2RY1, PEX3, ZSCAN2, FIS1, EDAR, TSC1, GLRX2, BCAS3, VAMP8, WNT11, ACVR1, KCNK9, NCAPG2, PLXNA1, BAG3, VAV1, CHST3, IQSEC1, GPRASP3, ATP2B1, ZRANB3, COL14A1, VGF, ALS2, IDS, ST14, TNR, FKBP6, CSNK1G1, CD22, SPATA7, SNRPB, KCNJ14, IMPACT, CUL7, RGS1, BRSK1
